Paper: PMC9264028
Source: Rummagene, which extracts columns of genes from supplementary tables. Genes are given as human symbols even where the study used another organism, and not in the table's order.

Column: main.nxml--Gene
Caption: IL8: r = 0.55, P = .001; MMP3: r = 0.39, P = .026; **Table IV**  Correlation between the PSV in the AHCA and gene expressionVEGFNGFIL1BIL6IL8TNFAMMP3MMP13
Genes (8): CXCL8, IL1B, IL6, MMP13, MMP3, NGF, TNF, VEGFA
